Source: Rummagene, which extracts columns of genes from supplementary tables. Genes are given as human symbols even where the study used another organism, and not in the table's order.

Genes (82): SLC8A1, GARRE1, DSE, BEND3, ANK3, GADD45B, ARHGAP12, SOCS2, ENTREP2, DNAJB1, RANBP10, PPP2R5E, GALNT4, CYP2J2, FAM107B, ABTB2, RIMBP3B, PGBD1, SLC27A6, CPSF4, MRPS6, TAF4, SLCO5A1, FZD9, AMER2, COL13A1, ZNF256, USF2, BBS12, WDR25, ZNF165, SHCBP1, PCDHGA11, EOMES, ZFHX3, MAPK7, ERICH5, LSAMP, NFATC1, SPATA31C2, HSPA1B, NR4A1, GPR161, SHB, ASTE1, KLF7, BMPR2, TMEM121B, LYRM4, ZNF562, FGF2, PDE4D, RARB, BAMBI, HSPA1A, ATG12, C16orf46, C6orf141, RXRG, NAA16, DRC9, TATDN3, TRAM1L1, TCHP, CFAP184, SYN1, DUSP1, RERG, EDNRA, DACH2, CPNE1, OGFOD2, PRSS23, GPRC5A, USP47, GALNTL6, BLNK, ACADM, LRRC47, AMIGO3, MFAP3, SP8
Column: 41467_2021_25105_MOESM6_ESM.xlsx-m6A_up-Unnamed_3
Caption: characterize the dynamic m6Am and 5′-UTR m6A methylome under heat shock conditions. We identified **4**  Supplementary Data 4

Genes (57): PORCN, ANK3, EDNRA, ZSCAN12, FGF2, GALNT4, RANBP10, MAML3, FOXO3, NFATC1, PDE4D, COX14, ABTB2, MTCL3, AMER2, UGT8, MFAP3, SYNC, ACADM, FAM107B, NRARP, TMEM126B, BBS12, LYRM4, FZD9, ING1, CYP2J2, SETD9, ARHGAP12, COL13A1, TRMT44, BACE1, SERPINH1, DMTF1, PRSS23, GALNT9, RBM20, SYN1, ERICH5, TK2, TMCC2, S1PR5, SLC67A2, KEAP1, BLNK, TAF4, ACAT2, CPNE1, HCN4, TXNDC12, CDCA3, SLC9D1, NT5DC2, ATG12, SLC27A6, ZFHX3, MRPS6
Column: 41467_2021_25105_MOESM6_ESM.xlsx-m6A_down-Unnamed_3
Caption: characterize the dynamic m6Am and 5′-UTR m6A methylome under heat shock conditions. We identified **4**  Supplementary Data 4

Genes (44): SPOUT1, TXLNA, MOB4, ABT1, RANGRF, HSPB1, PYM1, AGAP3, ATG13, SNX17, BMPR2, FOXP1, SHOX2, FAM107B, TJP1, TSHZ1, ROBO1, ZNF142, CLASP1, GGCX, TMEM107, UQCRHL, HSPD1, NUP62, EGR1, DYRK2, ATF3, TMEM126A, CDC25C, DCAF4, SATB2, TNFRSF10B, KIFBP, KHSRP, EXOC8, ELOC, ILRUN, NOSIP, BAG3, SZRD1, CRYAB, SPRY2, RBFOX2, H2BC21
Column: 41467_2021_25105_MOESM6_ESM.xlsx-m6Am_up-Unnamed_3
Caption: characterize the dynamic m6Am and 5′-UTR m6A methylome under heat shock conditions. We identified **4**  Supplementary Data 4

Genes (30): MXI1, ZBTB11, TMEM107, SIRT1, KLF3, MFSD11, PIGA, SASS6, FAM50A, DDT, BLOC1S6, R3HDM2, INHBC, TIMCC, SVIP, NFU1, PALS1, STC2, LBHD1, AKT1, KANTR, SH3BGRL, GNB2, SLC25A5, UQCC3, TENT4B, RO60, TMEM263, TCAIM, GSK3B
Column: 41467_2021_25105_MOESM6_ESM.xlsx-m6Am_down-Unnamed_3
Caption: characterize the dynamic m6Am and 5′-UTR m6A methylome under heat shock conditions. We identified **4**  Supplementary Data 4

Genes (1072): KIF18B, RAP2A, ZNF239, RNF168, CHD8, GOLGA4, ZNF75D, APBA3, GON4L, PURA, DICER1, SLC39A1, C1GALT1C1, ZSCAN32, GPRIN3, RBM15B, RPS6KB2, LRRC14, C11orf68, RFXAP, NCR3LG1, MDH1, ZMYM1, ZNF30, ROBO2, SOCS4, ATG12, GOLGA5, TRAF1, TWNK, SMAD6, ST8SIA4, CCDC80, FAM124A, PKD2, HEXA, MON1B, MYNN, KRTAP19-1, RTL10, LEO1, MGAT1, ARHGEF26, UBE2I, DLX1, ADPGK, ZNF263, TP53RK, TMEM200C, ARHGAP5, ZNF687, LMBRD2, RPL41, ZNF138, AAR2, MAML3, POLR1D, TSKU, FASTKD3, TSC22D1, SLC7A11, FAM107B, NDUFAF3, TRMT61B, TIAM1, FOXO3, PI4KB, DDX24, RIPK1, KLHL42, NECTIN3, MTIF3, TGFB1, RNMT, TRMT44, C5orf15, PPP1R3E, ARL4D, PRIMPOL, HYAL2, BBS10, SLC25A51, SCD5, WEE1, RNF150, AEBP2, TLE3, NARF, GTF3C4, PPP1R13L, HOXD8, RASAL2, DNAJC28, IPO13, UAP1, KCNG3, CNNM3, MOGS, NTHL1, FAAP24, BORCS6, ZBTB24, HOXC5, TCEA2, AFG2B, TOR1AIP2, MRPS17, RHOG, PTTG1, TXNDC17, BCAR1, CDX2, MINDY1, MIA3, PELO, UBR2, MEPCE, SIX5, PRPF31, LIG4, TRIAP1, KCTD11, GBA2, NUDT22, TSC22D2, ZNF891, CDC42EP3, SLC38A6, TRIM59, ZSCAN23, ZIC5, RNF220, NKX2-3, SFSWAP, PTCD1, PSD, DDX6, LRBA, DSN1, SALL1, EPHA7, GNAI1, LOX, SWI5, SPART, AP1B1, EHBP1, RUSC2, LRP1B, CD68, AKAP12, SMARCAL1, MRPS16, METTL25B, MTF1, FOXC1, KRIT1, DDX19A, BICD1, PIDD1, BAG5, WWOX, NUDT12, ZNF777, THAP7, ARHGAP22, ARHGAP11A, ASPM, TUG1, ZC3H18, POLR2M, ZNF622, KLHL23, SERTAD2, ZCCHC7, DNAJC22, DUSP4, GPSM2, NKAIN1, STON1-GTF2A1L, SPSB4, SPIN4, SLC35B3, RUBCN, C18orf54, ABCC10, FADD, PISD, BHLHE41, CCNL1, ZHX1, SENP8, TRAPPC6B, ADO, AKAP5, PPM1E, MIS18BP1, DYRK1A, TFB1M, ANKEF1, KBTBD2, CXCR4, DNAAF10, PHKA1, SLC20A2, FLVCR2, DLX4, HILPDA, ZGPAT, ERC1, MLLT11, WDR37, GP1BB, CLDN12, WDR20, ACR, DDX31, GAS2L1, CPAP, VEGFA, PCLO, TNFRSF10D, CLP1, LYSMD4, MYBL1, KANK1, BCL2L1, CHCHD4, MYH10, EMX1, DNTTIP2, HIRIP3, ETF1, LYSMD1, NRN1, FAM204A, EMC9, P3H4, FJX1, FGF9, UPF1, MAN1A2, RNF111, CHAF1A, SCYL2, INTS6, ZNF281, PXDC1, S1PR3, MED11, SOCS2, ZNF519, MOAP1, FZD2, SAP30L, BLOC1S4, TTC9C, MRPS33, NMRK1, CFLAR, FOXO4, GALNT7, FAM156B, SLC25A5, PGBD2, JMY, CCDC18, PIAS4, TMT1A, FAM234A, ITGA3, ZDHHC23, TOMM70, SPRY1, QKI, H2AJ, MZF1, DDX39A, GPR27, LYSET, ACAT2, SHISA8, MAF, HOXB6, ASPHD2, SLC35C1, RGS5, FAS, MGST3, ARHGAP11B, OGFOD3, ZNF445, PBX3, MTRES1, TAF7, EPDR1, C3orf80, PRCC, OPN3, OPA3, CREBZF, DUSP19, SLC49A4, GTF2H5, CPNE1, TFIP11, FMN2, NHSL1, GZF1, RPRM, RHBDD1, NR2F1, IMP3, ZNF623, ZNF165, EID1, CAMKK1, P2RY1, MEN1, GABPB1, TST, STMP1, C6orf89, RARB, METTL13, HOXB4, RRM2B, LBHD1, FBXL17, HERPUD2, SNIP1, ZNF518B, SFR1, PTEN, ZNF488, SZRD1, UCHL5, ACYP1, DMAC2L, SOX12, ALX4, MON2, ZSCAN26, BAHD1, EED, GPR176, MTRF1, ZBTB20, TENT4B, PHYKPL, ARL4A, NFE2L1, PRKG1, LMF1, HOXB8, ACSF3, AASDH, SETD9, GPBP1, TMEM170A, GPN1, TAF11, ZNF629, KCNJ11, ABHD17A, ZBTB10, SOX13, MTNAP1, ANKRA2, JHY, USPL1, ZNF449, PAWR, OGDH, PRSS23, WDR6, KLF15, GNAZ, UPF3A, FBXL14, STEAP3, JUN, ZNF444, FASTKD5, FBXW2, CFAP69, WDR76, MAP3K21, ZKSCAN5, RWDD3, NAGLU, ARL4C, ZNF92, TTF1, PAAF1, RNF43, CDCA3, GDF7, ZDHHC5, THAP4, CHD7, EFNB1, FBXO48, CSGALNACT2, ZNF565, ZFX, ITPRIPL2, ZNF501, PTER, ANKRD49, NUP88, AP4E1, POLR2H, ZBTB25, CEBPB, MATCAP1, PCBP1, OXSM, ZNF507, CHTF8, WDR53, MYCL, ZBED4, TGOLN2, TRIP12, SNX18, THTPA, HEXIM1, DHX34, PPP1R12A, CCDC89, NUDT6, TAF12, NR3C1, FAM20B, TRIM45, TBCK, KIF24, RPS6KA5, FASTKD1, TRIM8, TFAP2C, CDKN2C, RPS27A, JMJD6, HCN2, HARBI1, LAMB2, SPTBN1, C18orf32, RBM45, FOXG1, RTL8A, BLM, C6orf120, PDP1, REST, PLEKHH3, TUSC1, AKIP1, DOCK4, HMGN4, MTERF4, PLCXD2, ZNF121, SLC25A28, C9orf72, ZNF7, PDF, EPB41, MRPS6, SNX14, ACBD6, EXTL3, CDK12, DSE, TRMT5, SLC39A10, DEXI, MTHFS, C17orf67, UTP14C, CCDC127, SP4, AUP1, ARLN, NCDN, IRF2BP1, MMP2, TUBGCP6, C16orf86, GTF2E1, FLVCR1, NFX1, ATF5, TRAPPC13, TUT7, CDKN2B, STAMBPL1, PIGM, TANGO2, TSPYL4, OSBPL11, ZSWIM5, RABIF, GALNT9, RBM7, JRK, SLC35G2, FZD3, GPRIN1, ZBTB48, NPHP1, JRKL, LHX4, MFAP3, RSPRY1, MNX1, BFAR, ZNF566, SLC39A3, PCSK7, CUL9, SHOC2, AAK1, TOMM5, LIMA1, TMEM185B, COX10, PURB, KLF13, ZNF79, HHIP, TRIM65, ZNF497, NEURL2, ROCK2, ARL6IP4, PHAX, EAPP, DUSP1, RTL8C, AMMECR1, EMC6, FAM216A, KLHL8, ZNF678, WHRN, PGM3, ZNF646, TDP1, COX14, UQCC4, GTSE1, RUNX3, NOL3, KLHL11, MECP2, AMOTL1, ZNF524, FBXL13, STX4, TRPC3, SMPD1, MIOS, CLCN6, ANKRD36, SCAMP4, ZNF133, SLC33A1, IGSF3, SLC10A3, SMG6, ZNF23, RAB4A, LRRC27, INSIG2, RDH14, C19orf12, ZNF287, KIAA0586, KAT14, TM2D2, TIGD7, ZNF638, SIAH1, IQCK, CDC42EP2, AOPEP, FEM1C, LRRC24, VMA22, RAB9A, ZBTB39, TRIM44, TCEAL8, MPDU1, DHFR2, SPRYD4, UBTD2, ZNF397, SHROOM1, ALG6, TRIP11, ZNF599, FANCB, AJUBA, RUNX1, SRF, GTF2A1, SMIM26, MPHOSPH10, PJA1, LIN54, DACH2, ESCO2, MAPKAPK5, PRDM2, EXD2, GVQW3, PYGO2, RHBDF2, PCDH20, ARMC5, SH2B1, PGBD4, RTN4RL2, SYN1, NSMCE3, LINS1, CEP350, INPP5J, ARC, MDGA1, HOXD11, SLC9D1, TENT5A, VCPIP1, HDIP1, PTGES2, CDK2AP2, DBP, FAT1, AHCYL2, AMD1, PABPC4L, MCFD2, CCDC66, THEM6, RAB40C, PTP4A2, GEMIN6, UBR7, PRMT6, EPHA4, TTC7A, NAGA, FBXO8, SIRT4, ISG20L2, SLC26A2, FGFR1, ZUP1, LBX2, C5orf24, MOCS3, MRPL44, MTERF1, PCDH10, SLC39A9, SNX5, INTS11, RMI2, TYSND1, SLC13A4, RNF44, FITM2, SAP30BP, METTL3, DNAAF2, ZBED6, DPYSL2, MTCP1, AXIN2, NBEAL1, EPHA6, NR3C2, ANKRD34A, TRHDE, SMIM12, CRK, DYNC2I1, MANEA, TNRC18, C1orf115, PRKACB, RAB10, ZNF644, SSU72, TMEM74, SLCO4A1, TLNRD1, DNAJB4, WDR47, GMCL1, HPS4, ZNF594, MAMSTR, BPTF, NCAPD3, TMEM18, CHMP3, ZNF607, TLE1, PRMT2IP, PRPH, WDR36, ZNF620, IGBP1, EXOSC2, DCLRE1A, SEC31A, WDR81, HPS6, COL13A1, ZNF18, BLOC1S3, SGPP1, CHAMP1, NFKBIE, TSEN34, PBX1, DNAJC17, SAYSD1, SLC16A2, RELCH, ZSCAN16, ERLIN2, TPD52, NUDCD3, C8orf76, SMARCD2, TMEM68, PIGC, RNF103, NRARP, MAPK8IP3, SRR, POU3F3, SNRNP35, HAND2, TMEM186, PDP2, TIMM8A, SH3YL1, ZC3H10, EIF3B, CNKSR3, ZNF260, ZRANB3, TMEM115, ATP8B2, PORCN, NXPE3, ZFHX3, GEMIN4, CCDC71L, HOXB7, OTUD1, PICALM, FRG1, SACK1G, PIP5K1A, ZBTB5, ZNF691, TMEM100, IER2, WDR89, KBTBD4, ZBTB33, TFCP2, BACE1, MAML2, CDCA4, MATCAP2, MRPS24, SLC30A4, ZNF852, HS3ST3A1, INTU, RMND1, PDE3B, ZIC2, ATXN7L3B, ZNF70, PCNX4, SKIL, NAT1, PTGES3L, EMX2, DARS2, SERTAD3, C19orf73, CYP39A1, MSANTD3-TMEFF1, SP9, TDRKH, POLG2, BPGM, TMUB2, CUL1, RTL8B, ALKBH2, MRPL36, EN1, NEURL4, SPAG7, TBC1D4, ITPKC, HNRNPH2, MRPL33, MRFAP1L1, FBXO5, APBB3, ZNF786, XIAP, RPUSD2, ZNF2, TRIM41, VEZF1, SAMD15, TMEM177, ZNF668, BCL11A, NUDCD2, SLC33A2, MTRFR, SHLD2, ZCCHC9, ARL14EP, MICAL1, ANKHD1, TMEM165, BRD9, LIG3, ZNF256, ZFP62, MYO1E, MBTPS1, PEX11A, UBE2O, NDUFC1, KLF6, ZNF302, BOLA1, MAPK1IP1L, SET, HNRNPUL1, TLCD5, ZCCHC3, NEK11, HOXC9, BTG3, TMEM102, RBM6, RARA, VHL, FRAT1, UNC5C, PRSS35, SCO2, TMEM91, CD59, GJA1, TRIB2, NR2F2, FIGNL1, CSAD, CAMK2D, FOXN3, PCMTD2, GEMIN7, SNRK, BCR, MGAT2, HLX, ZBTB45, GDPGP1, DIRAS1, TMT1B, ZSCAN12, FAM24B, DACH1, JMJD1C, MDH1B, ZBTB6, ZNF394, QNG1, KAT6A, ZSCAN30, CCDC82, STAU2, LEF1, UTP18, ZNF286A, LEMD3, SOX4, LATS1, NTN1, NIF3L1, MTCL2, KIF5B, SRGAP3, SH3BP1, DNAJC14, GRK4, TMEM80, COA5, ZNF174, SLC35H1, SATB2, MAFB, MSANTD4, DYRK2, PCDHGC3, ZNF8, PCGF5, CCDC181, OMA1, MARVELD2, ZNF581, JOSD1, RIC8A, CCSAP, WAC, PMAIP1, ANKRD46, PHLDA1, METTL6, ZNF48, ZNF398, TMEM259, ZNF483, MOCOS, SLIT2, TSHZ1, TMCC2, TMEM129, ALKBH5, ZBTB26, SH3GLB1, OXLD1, NANP, GALNT4, TENT2, SLC25A44, IFIT5, MRPL50, CCDC77, MED7, RALY, PDSS2, WDCP, ARSG, HAUS3, TBX20, FBXO46, IRS2, ZBED8, NRDC, RUMY4, SUV39H2, PPP1R3D, ADAMTS1, TMEM218, GJB7, RAB21, TOB2, IRF2BPL, PABPN1, ADAR, PIGW, ZFAND4, RIDA, CHST7, HYAL3, ZSWIM1, ZNF214, FANCM, TMEM11, BCDIN3D, STK11, ZFP1, IDI1, TMEM121, TSPYL1, SLC12A4, NOL4, PMS1, TIMM8B, CYREN, SEC23IP, MAPDA, SLC5A6, JMJD4, UPF2, SOX21, ZNF41, HOXA10, UBIAD1, ACAD11, SYDE2, SPAG5, OSR2, PURG, PCMTD1, C19orf44, PIAS1, HMGXB3, BEX3, ATP1A3, ZNF768, SETD1A, VCAN, THAP1, ZSCAN9, QPRT, SLC61A1, PAQR4, BIRC2, PRR14L, ZFP36L1, KLHL9, RASSF3, CCDC8, PUS3, ERICH5, PPWD1, AP3M2, CBLL1, CFAP210, RBMXL1, SBK1, MTA2, MTERF3, ZBTB7B, CFAP97, MTERF2, VAX2, MAPKBP1, ITGA1, H1-10, ZKSCAN4, AKIRIN2, PLPP6, VPS26C, RBM15, BRD4, TIPARP, TBC1D24, FKBP14, AGAP3, PPIP5K2, MCM8, GSC, U2AF2, PUS7L, PPM1A, SAC3D1, TSPAN10, TAF6, GTPBP4
Column: 41467_2021_25105_MOESM4_ESM.xlsx-Sheet1-Gene_Name
Caption: We next applied m6Am-seq to characterize m6Am and 5′-UTR m6A methylome in HEK**2**  Supplementary Data 2

Genes (1467): RBM48, CMTM3, KHNYN, KIFAP3, SARNP, GSPT1, TEAD1, FAF2, GSK3B, PRIM2, PNRC1, SDCCAG8, NRXN3, MFN2, ZNF771, MAD2L1BP, MED19, TAF13, BMP6, ZDHHC13, KDM2B, CCDC124, SARM1, DDX23, PLSCR4, SF3B5, KLF5, CILP2, BATF3, EPHA5, PPM1D, SIMC1, MARVELD1, ITFG2, TEP1, RNPS1, ERCC3, PABIR2, ESD, TMEM87B, DHRS4, POLR2L, TWIST2, MACROH2A2, ATF5, PDIA3, SLC6A6, ID4, BCOR, SLC25A38, INO80C, RNF150, STXBP3, ING3, MZF1, REX1BD, GPATCH1, ZBED5, KANTR, FBXO33, ZSWIM3, CCND2, ACTN1, PISD, ZMYM4, PDIK1L, KDM6A, PTP4A1, DDA1, TPBG, KRIT1, TXLNA, ZSCAN16, NOC3L, MGA, TRMT2B, TRO, DPH2, YBX3, MYL12A, PROX1, BAG3, PASK, NEDD8-MDP1, YTHDF3, KAT5, GFOD2, ULBP2, INO80E, CXXC4, POLA1, ATP8B3, ADA, BMP1, TRAF3IP2, NUFIP2, ZBED11, ATOX1, ERAP1, WBP1, DUSP10, CBARP, SORD, PSMC2, TPMT, UPF3B, SUPT3H, VPS16, GTF3C5, GDI1, KPNA4, PDIA5, SPATA17, WDHD1, IFT56, KCTD9, NAA38, PBRM1, DNAJC30, SREBF1, TTC12, NFIL3, MAMSTR, DLX6, DNAJC8, PLEKHO2, MAP3K13, NBR1, SYNCRIP, LARS1, TES, CCN1, PCNA, SPTSSA, ENSA, MTHFR, ARPP19, SIRT2, EPC1, ARPC4, EXOC3, C19orf81, DAZAP2, PLXNA2, DEPP1, CCDC125, DYNLT1, ELP6, PLD1, PRMT3, BHLHE40, STAG2, PPARD, SPOPL, SCYL2, QRICH1, E2F2, LMTK3, ATG3, TIMMDC1, ATF3, MORN4, PRR11, TCFL5, ELP1, COQ4, SPOUT1, TAOK2, RPS23, SLC7A8, RBM23, VAMP2, ZFR, TLK1, CETN2, TAF8, WBP1L, ABI1, OCEL1, CKAP2L, TXNL4B, PSMD2, NCOA7, AP2B1, RCC1L, PAX6, DLAT, JADE3, ITSN1, LONP1, PPIL3, DHRS1, BARHL2, LONRF2, APOBEC3C, GTPBP1, NBPF3, UBQLN2, ZNF468, TAB3, RASSF2, NFIA, CSDC2, RSBN1L, HMGN2, IGFBP7, MRAS, GPATCH2L, SAE1, RIBC1, DOK4, NOCT, ZNF219, FBXW4, COL25A1, ATG10, SMCO4, ZC2HC1A, PRKAR1A, DHRS3, PHACTR2, HCCS, VPS8, SRRM1, CFAP68, ATRIP, TNFRSF10B, ACTN4, SV2A, SLC16A9, ERBB2, PDLIM7, NPRL3, PRRT2, FASTK, ECT2, RAB14, ARL3, DYNC2H1, SEPHS1, PROSER3, DDX21, CNOT6, CLN3, TOM1L2, EMX2, MYCBP2, TUBGCP5, CC2D2A, SLX4, CA11, DYNLRB1, PIGA, GYS1, ZSCAN22, ALKBH3, FAABTP, TOR1AIP1, ZNHIT3, TP53INP1, KIAA1143, EIF1, BEND4, SLC2A3, NAA16, SHC1, RPAP2, PFDN1, NDUFA7, SMTNL2, LRCH1, MED16, MBD1, METTL27, RBM4, CENPF, EXOC6, NUDT9, ANKH, RBFOX2, SGCE, ZNF611, ZNF142, SNRPD2, GLRX, NF1, MTR, NCAM1, TRAPPC8, SDC1, NRCAM, PRPF18, SIRT5, NDUFA2, ZIC3, MINPP1, RAB5A, F3, PAX3, UTP3, RXRA, ELOC, TMEM126A, SPIN3, FIZ1, CREBL2, DTNA, CLSTN3, ZMYND11, RPS6KB1, TIGD1, ABHD14B, RANBP1, TMEM214, PCNT, ZNHIT6, PRKACA, ABCB8, SLC35C1, CHST11, PAPOLG, RBPMS, RSPH3, TLCD1, MRPL22, RASEF, NAV1, RAB11A, HADHB, CREBRF, PHLDA2, BMI1, ARID1B, ANKRD40, ST3GAL1, CCDC61, MRTFB, CRBN, LTN1, EXOSC4, PUM2, CDC25B, KICS2, NFAT5, ZFX, PDXDC1, EIF3L, FGD1, PDE6D, IFI30, CALM2, TBL2, PIGL, SUPT5H, YPEL5, SLC25A13, BSCL2, ZNRF1, EID2, CD55, WBP4, NR2C1, ACBD7, NUS1, FAXDC2, PLA2G12A, TFAP2A, SOCS2, ATXN7L1, PIK3R3, DDX41, ATP5F1D, TPP2, FKTN, RNF139, ONECUT2, HMBOX1, SOX18, EPB41L2, LOXL1, MYORG, TSLP, AAMDC, BAG2, NFYC, SLC17A5, GRHL1, GPN2, CYB5D2, LIN28B, EXOSC2, ALDH1B1, RBMS2, LMCD1, SASS6, MARF1, ATP6V1D, CHD3, CPEB3, CD2AP, CCDC12, ZNF48, POLL, MYLIP, FASN, HOXA9, TMEM217, PLK4, SNRPA, VPS53, CSNK1D, IFITM2, FKBP3, CAAP1, ZNF212, AFF4, SAP30, FGFBP3, NOSIP, RAB1A, TCF12, B9D1, LMF1, DCUN1D1, PRPS1, KPNA3, KLHL13, MBD4, KRT8, DUS3L, ATP5PF, PPRC1, RBBP7, EXT1, NEK2, IFT27, SCAND1, GVQW3, ZFAND6, KLHDC4, STMN3, CCL27, ZDHHC18, ILRUN, PITPNC1, ARIH2, STYXL1, GMPR2, HMGB3, LRRC40, SNCG, N4BP2L2, HYCC1, GOLGA4, RNH1, EMP2, EZH2, VGLL4, DYNC1I2, MARCKS, AMOT, TEAD3, BAZ1B, CEP78, HNRNPD, PATZ1, C2orf42, MAT2B, TMEM94, TMEM132A, HSPD1, SMC4, ATF4, KBTBD6, IGF1R, LRP1B, SYF2, BROX, PGF, PHC3, MRFAP1, RORB, SRSF8, CWF19L2, ZNF567, DTNBP1, NUAK1, KLC4, MRPS21, HS2ST1, CRADD, MAP1LC3B, NOP10, CAB39, ZNF432, YWHAB, CHAC2, PIF1, ARSA, ARHGEF25, SPC25, PAK1, TXLNG, SP2, CASC3, ABT1, WDR59, FLAD1, UBE2H, H2BC5, MDK, GPSM1, PDCD7, CRY1, C14orf93, HBP1, CUL3, CARD8, EPAS1, IQGAP3, TCF7L2, SPCS2, SAV1, CCDC136, RNF169, FBXO17, STRBP, RAP1A, LUZP1, MTREX, YWHAH, PLAT, AP4S1, ID1, TLE4, CPSF7, PRMT5, ATP5IF1, RBIS, ARPC5, IGF2BP1, HPS3, WIPF2, KAT2A, ATG4A, PHF23, CPNE1, EZH1, PRKX, UQCC3, SKIDA1, ZNF584, CCDC50, LGR4, PLPP3, UNK, SND1, IFITM1, BMAL1, ATXN2L, UBE2N, ZNF839, CDADC1, RAPGEF6, CCDC167, RAP2B, RRS1, CALD1, ZNF790, ZWILCH, ARHGEF2, S100A1, EIF4ENIF1, SLC37A4, DCAF8, CERS6, LONRF3, GIGYF1, STAT6, MIS12, ACIN1, RUFY2, CAPZB, FAM120AOS, GET1, EXPH5, TSTD2, EGR1, XRRA1, FAM3C, LRRC46, ZNF160, ELOVL6, FAM13B, UQCRHL, CCND1, PIN4, TMEM263, NNT, SNRNP70, FBXO16, CDKN2A, EEF1B2, UTP4, VTA1, KAZALD1, NRGN, DENND1B, PYGB, FBXO46, HELZ2, ZMYM3, YBX1, MAN1B1, CTSV, ASXL2, NSMCE2, RBMS1, SART3, SMIM1, ZSCAN21, SYMPK, ZNF518A, SDC2, PHF3, HES1, JAM2, MANF, C17orf78, TRAPPC4, ARHGEF10, ATL2, SKAP2, YY1, UBE2G2, WARS2, MARS2, SLC68A1, PCBP2, FAM32A, RAB6B, ZNF480, TANK, PCNP, PAN2, MRPL40, HOXA7, ARV1, XRCC4, SLC39A8, ACOT7, ZNF576, HOXC13, KMT5B, FBXO3, CFL2, ESYT1, NCBP2, MOB1B, PCSK5, DCAF4, EIF4E, WDR13, NUCKS1, DBF4B, ENGASE, POLG, ANKRD13C, N4BP2L1, PUM1, SIRT7, UBXN6, NKAP, TSLIG3B, RAB11FIP2, STX16, ZNF467, OBSL1, HERC4, VIM, PIERCE2, LRRC34, TRIM56, SLF2, SON, CAMK2N1, SLC35F2, SLC38A2, ZNF711, DZIP1, RARG, ITM2B, SENP1, ME1, CCDC34, ADGRV1, ACTR8, ZNF516, HMGA2, SLC16A13, SEC63, TYW2, TBX3, POU2F1, UBE2L3, CREB5, VAMP3, DNAJC21, IRF1, HOXA11, DENND1A, ALG2, CYCS, DMXL1, GABARAPL1, ZNF280D, KIF14, PAFAH1B1, FCF1, SLU7, LYRM1, NAGK, NME4, BDP1, ZNF296, DHCR7, KIAA0232, KHSRP, KLHL32, ECHDC1, PSMC3, CHMP1B, LSR, CCDC90B, PEAK1, ARID4A, MDFIC, TMEM126B, NUPR1, UBL3, FBXL3, GTF3C6, NKX2-5, RRBP1, RIBC2, MYL6B, COPB1, FAM193B, ANTXR1, TMEM150A, CPE, VEZT, HACD2, NAA50, ZBTB37, BAZ1A, PPP2R1B, DCAF5, CEP63, IP6K2, PSMC1, PEX16, ABRACL, NR1H3, LYSMD3, SEL1L, CHMP4B, CTDSP1, KCTD1, HK2, SAP18, S100A10, CACUL1, DOLK, FAM91A1, GANC, RPRD2, IFITM3, TOMM40L, IPO8, SLC16A14, MINDY3, LNP1, PARP4, NDUFS5, PPY, UPRT, ENTREP2, TBC1D25, CHIC1, AK8, ZNF169, GAN, ADH5, TPM1, PTBP1, UBE2A, PNN, GOLGA2, PDCD4, TM9SF3, SAXO5, CSRNP2, PML, NFU1, SEZ6L2, SAMD14, PSMB1, WLS, PRP4K, ATXN1, ABHD18, INKA2, RNF6, CLDND1, WIPI2, METTL1, CKMT1B, GOLGA8B, SH3BGRL, FXYD5, ETNK2, RND3, H4C15, FDFT1, MAX, BSDC1, GADD45A, BRIX1, OIP5, KIAA2013, RUNX1, MEX3C, DCP1B, OAZ2, TOPBP1, CARHSP1, NDUFAF1, NDUFA8, ZNF692, PCGF2, MLLT3, CENPQ, HCFC1, ARL6IP5, GINS1, ZEB1, YWHAZ, PRKG1, RNF146, ASXL1, GLS, ITCH, BNC2, SSH2, OGFOD1, ORMDL2, PHB2, AUTS2, ARHGDIA, PIGBOS1, BOC, DCTN6, TCEAL9, CCDC97, ARAP1, DLX2, CUL4B, RPL36AL, GUCY1A1, CDC42EP4, PREPL, ZNF649, CCDC51, STRN3, DMAC1, RIMKLB, SLC27A2, CCDC40, DNAJC24, MACROH2A1, ARHGAP39, ROGDI, SLC9B2, PCDH9, EWSR1, BTN2A2, SOX5, EXOC6B, GCLC, TAMM41, GNAI2, MITD1, NMT1, SIRT1, ZC3H6, PTPN1, XIAP, INO80B, VPS45, CAPZA1, C2orf76, BYSL, CASP6, CCDC142, DSC2, RPAIN, KDELR1, NR1H2, PLEKHA4, UBE2K, SLC6A15, PRKAR2A, OXSR1, C6orf89, RABGAP1, ZRSR2, DCUN1D2, MIF4GD, UBE2V1, RANGRF, NRP1, TECR, SLC24A1, PPP1R12A, HOXB9, FBXO30, LAMA4, MAP2K1, KLC1, AP1S2, ATL1, KMT2E, FADS2, CYFIP1, NCBP1, ST7, ZSWIM7, RNASE4, EPHB1, HDAC8, CPS1, PTGS2, PIK3R4, TMED7, TWNK, IRAK1BP1, SLC9A9, FBXO32, NDUFC1, KIF3C, RAPH1, SYN2, H2BC21, BCS1L, TFB2M, DACH1, TMSB15B, YIPF2, SLC10A7, LARP7, PTPRG, BZW2, EXOC8, TRADD, CREG1, MECOM, TMEM8B, NMNAT2, RFX5, NHLRC2, SIX1, HIVEP2, BICD2, ALG3, ENO2, PSPC1, GLS2, DRAP1, ZNF513, FBXO38, RDH10, H2BC17, CENPI, CCDC22, ATXN2, ANGEL2, SLC9A1, VPS35L, BBOF1, KPNA6, RRP15, THAP9, PRDM6, GET3, SUGP1, GPC6, CCR9, VASH2, UQCRB, CADM2, FOXRED1, ABCF2, C21orf91, PI4KB, MIDN, PAICS, ORC4, CAST, CZIB, NSG1, HOXA10, EEFSEC, COBLL1, MORF4L1, HDHD2, CACYBP, PRDM2, AP2M1, ZFC3H1, SCAF4, CCP110, VPS26C, UBQLN4, WDR33, ATP6V1E1, LCORL, CCNK, CTBP2, C1orf21, TEPSIN, NR2F1, THRA, CSTF3, PRORP, SETD4, GTF3C2, RANBP3, RPF1, MAN2C1, YAP1, UBA3, SMC1A, ZNF761, ATP6V0C, CLASP1, ARF3, SLC1A5, PPP3R1, TSLIG1, SMARCA5, DHFR, TIMP2, TERF1, RBM42, ETFRF1, ALKBH8, FBXW7, PHLDA3, TFPT, RPGRIP1L, LIN7C, R3HDM1, DCAF7, TTC1, CEBPA, BKGD, MTF2, SULT1A1, FAM13A, MT2A, BMF, PRR13, C8orf34, FOXRED2, SLC25A35, CSTB, MRPL2, RAB29, SLC38A1, POP4, SFMBT1, HNRNPM, PODNL1, HMCES, PCYT1A, E2F3, PPP1R12B, CTNND1, SUB1, KIF27, GAR1, MAP9, HECW2, OSER1, TMUB1, VPS26A, TMSB4X, NANS, NPEPPS, ICE2, SERF2, CASZ1, SYN3, MRPS31, VCF2, TUBB4B, NDNF, MOSPD2, PHF21A, SLC16A1, SIAE, S100PBP, FTH1, RPA3, GINS3, DPCD, GGPS1, CDC73, XPR1, SMNDC1, KIF2A, GPM6B, WDR48, UBQLN1, CCDC91, DPM3, RPL9, TRMT112, CFAP70, EXOC5, FKBP5, SLF1, ZKSCAN1, PAPOLA, LRCH2, CHEK1, ATRAID, PTRH2, SEM1, SSR1, DNAJC12, ACTB, DNAJB1, BAZ2A, MAPK3, ZNF783, NOL10, HEMK2, SMARCD3, CMAS, RALBP1, NT5DC3, TIMM9, TRMT13, PDE9A, FLNA, ZFTRAF1, COX11, TNFRSF1A, TDP2, NR4A3, UGP2, GCC2, CIPC, DPY19L4, FASTKD4, EBP, INSL3, STK4, ELK1, GPX8, CYFIP2, EIF4A3, PPP2R5C, THAP5, C2CD3, CHMP4A, ROCK1, LUC7L2, EIF2S2, DHDDS, PEX14, LMO4, POGLUT2, RHNO1, SEPHS2, CTSL, FABP5, RFX3, SETD7, FRA10AC1, WRAP53, PDS5B, DNAL1, CCDC157, ZDHHC17, SLC1A4, DRAM2, CPSF6, HMOX1, ALMS1, KDM4D, EMG1, PANK3, ZNF484, FERMT2, AZIN1, AP3M1, STAU1, SNRNP25, NEK9, KAT7, FGF11, ACVR2A, EFHD2, FAM8A1, BRMS1L, GSE1, DDX5, PFDN4, MCL1, CLK2, SWI5, ASH2L, PIBF1, SCAF8, GIN1, DCUN1D4, H4C16, FAM149B1, CDKN2B, TAF2, CSTF1, CSTF2T, MYSM1, CDK18, VAMP8, HAUS6, CHN2, GNL3, PRKD2, POC1A, LIG1, KLHL20, CENPP, YARS2, MAIP1, ENTREP3, RBM34, UGT8, SLC39A4, NUP62CL, KDM5C, INTS12, SZRD1, RERE, SMURF2, SCFD2, ZNF616, CHKA, CERT1, RILPL2, AK1, HDAC6, HMOX2, CDIPT, SEMA6A, PEX39, KIFBP, EIF5B, TNKS, JARID2, S100A13, HHEX, PPP2CA, BANF1, GORASP1, DPAGT1, ATG2A, EID2B, BPNT2, SNRNP27, SMG9, INHBC, VMP1, SCNM1, ZC3H11A, POLE4, MON1B, TNPO3, OCLN, COL14A1, RREB1, WDR91, MPPED2, CDC50A, PTCD3, GABPB2, DLG3, TNIK, SMPDL3B, FOS, MEIS2, ZNF526, CEP41, MFGE8, CPEB2, NCOA5, PDAP1, RAB2B, SLC1A3, CDK20, ZFHX4, NDRG4, TAF1, ACBD4, PTGES3, STC2, SALL2, CREB3, RAB8B, COMT, TSC22D3, SURF4, NUFIP1, DEPTOR, ARMCX6, KPNB1, GAL, RDX, TOR1AIP2, TNRC6B, RABL3, ZBTB11, EIF3J, ALDH1A2, NAA15, GEMIN8, RGS2, USP11, UBE2M, IKZF5, SIK3, AGBL3, RNF145, USP14, UACA, CDC27, USF1, PNPLA6, SNX29, DEGS1, HIF1A, NAB2, FUNDC1, STRN4, SP3, MAGT1, RFX1, CDK16, SH3RF1, AIRIM, HERPUD2, LMNA, PCDH10, COG6, BMPR2, TTC31, GPBP1L1, CFAP119, MAP7D3, BLOC1S2, METTL23, ZNF827, EXOSC8, DSE, RGS20, EFTUD2, STK26, TMEM79, PPP3CB, CAMK1D, SH3GL2, BCL2L11, TVP23B, BSG, NHSL1, METTL13, FBXO25, AKT1S1, DCAF17, ALDH3A2, PHF11, EIF2B4, S100A11, MOSPD1, PTMA, PARVA, RCOR3, ROBO1, BCL2L2, BTF3, DAZAP1, DLX5, CCDC88A, HOXC11, RTN4, CABYR, AJUBA, MAZ, QTMAN, ARMC7, NIT1, CASP10, PCF11, SLIRP, TMEM167B, FKBP7, BUB1, ATG13, PTMS, TMED9, ZMAT2, OGA, TMEM218, TFPI, DHODH, BCCIP, MXI1, UBR1, ALCAM, RALA, PSMB5, ZNF148, MTPN, SLC3A2, PPP4C, RPL7L1, TMEM107, TGFB3, ASF1A, HEATR9, UNC45A, TATDN2, UBFD1, FANCI, PAIP2B, CCN2, TAOK3, YWHAQ, CNST, FOXP1, CD320, FYN, SLC35A2, ZFP36L2, RBM8A, DNAJB6, HERC3, CAV1, TBCC, FKBP1B, USP32, PGM1, CDC25C, SLC25A19
Column: 41467_2021_25105_MOESM3_ESM.xlsx-Sheet1-Gene_Name
Caption: We found that m6Am-seq results are highly correlated between biological replicates (correlation coefficient = 0.982**1**)  Supplementary Data 1

Paper: PMC8346571 (part 1 of 2)
